Gene lists read by software from the paper's tables and supplementary files (Rummagene). Names were converted to human gene symbols, whatever the organism studied; row order is not kept.

Genes (1903): AAK1, ABCC1, ABCC11, ABCC12, ABHD17A, ABHD17B, ABI1, ABL1, ABLIM1, ABRACL, ABTB3, ACADVL, ACAP1, ACAT2, ACOT7, ACP1, ACTB, ACTG1, ACTN4, ACTR2, ACTR3, ACYP1, ADA, ADAM10, ADAM19, ADAMTS17, ADAR, ADD3, ADGRE5, ADGRG1, ADK, ADRM1, AFF3, AGO2, AGPAT5, AHI1, AHNAK, AHNAK2, AHR, AHSA1, AIF1, AKAP13, AKAP17A, AKNA, AKR7A2, AKT3, ALG13, ALKBH7, ALOX5AP, AMD1, ANAPC11, ANAPC15, ANAPC16, ANK3, ANKRD10, ANKRD12, ANKRD28, ANP32A, ANP32B, ANP32E, ANXA1, ANXA11, ANXA2, ANXA5, ANXA7, AOAH, AP2S1, APBA2, APBB1IP, APMAP, APOBEC3G, APOL6, APRT, AQP3, ARAP2, AREG, ARF1, ARF4, ARF6, ARGLU1, ARHGAP10, ARHGAP15, ARHGAP31, ARHGAP9, ARHGDIB, ARHGEF7, ARID1B, ARID4B, ARID5B, ARL4A, ARL4C, ARL6IP1, ARL6IP4, ARL6IP5, ARL6IP6, ARMH1, ARPC1B, ARPC2, ARPC3, ARPC5, ARPC5L, ARPP19, ASF1B, ASH1L, ASXL1, ATAD2, ATAD2B, ATF3, ATF4, ATM, ATOX1, ATP1A1, ATP1B3, ATP2B1, ATP2B4, ATP5F1B, ATP5F1C, ATP5F1D, ATP5IF1, ATP5MC1, ATP5MC2, ATP5MC3, ATP5ME, ATP5MF, ATP5MG, ATP5MJ, ATP5MK, ATP5PD, ATP5PF, ATP5PO, ATP6V0B, ATP6V0C, ATP6V0E1, ATP6V1F, ATP8A1, ATP8B4, ATRX, ATXN1, ATXN7, AURKAIP1, AUTS2, B2M, B4GALT1, B4GALT5, BABAM2, BACC1, BACH1, BACH2, BAG3, BANF1, BATF, BAZ1A, BBLN, BCAS3, BCL11B, BCL2, BCLAF1, BEX3, BHLHE40, BICC1, BICDL1, BIN2, BIRC3, BIRC5, BLOC1S1, BLTP1, BOLA3, BORCS5, BPTF, BRAF, BRD1, BRD2, BRK1, BSG, BST2, BTBD9, BTF3, BTG1, BTG2, BTG3, BTN3A2, BUB3, BZW1, C12orf57, C12orf75, C19orf53, C1QBP, C1orf21, C20orf204, CAB39, CACYBP, CALM1, CALM2, CALM3, CALR, CAMK4, CAMTA1, CANX, CAP1, CAPG, CAPZA1, CARD16, CARHSP1, CASK, CASP3, CASP4, CASP8, CAST, CAT, CBFA2T2, CBLB, CBX3, CBX5, CCDC107, CCDC138, CCDC167, CCDC28B, CCDC57, CCDC85B, CCDC91, CCL20, CCL3, CCL4, CCL4L2, CCL5, CCM2, CCND2, CCND3, CCNH, CCNL1, CCR6, CCR7, CCSER2, CCT3, CCT4, CCT5, CCT6A, CCT7, CCT8, CD160, CD164, CD2, CD22, CD247, CD27, CD28, CD2AP, CD38, CD3D, CD3E, CD3G, CD4, CD44, CD47, CD48, CD5, CD52, CD53, CD55, CD58, CD6, CD63, CD69, CD7, CD74, CD81, CD83, CD8A, CD8B, CD8B2, CD96, CD99, CDC14A, CDC34, CDC37, CDC42, CDC42SE1, CDC42SE2, CDCA7, CDK17, CDK2AP2, CDK4, CDK6, CDKAL1, CDKN1A, CDKN1B, CDT1, CDV3, CEBPB, CEBPD, CELF2, CEMIP2, CENPF, CENPH, CENPK, CENPM, CENPN, CENPP, CENPU, CENPW, CENPX, CEP57, CEP83, CERK, CFH, CFL1, CFLAR, CHCHD10, CHCHD2, CHCHD3, CHIC2, CHKA, CHMP1B, CHMP2A, CHMP4A, CHORDC1, CHST11, CHST12, CHURC1, CIAO2A, CIB1, CIRBP, CISD2, CITED2, CKLF, CKS1B, CKS2, CLASP2, CLDND1, CLEC2B, CLEC2D, CLIC1, CLIC3, CLK1, CLNS1A, CLSPN, CLTA, CMC1, CMIP, CMSS1, CMTM6, CMTM7, CNIH1, CNN2, CNOT2, CNOT6L, CNPY2, CNPY3, CNST, COA1, COMMD7, COPE, COPS3, COPS9, CORO1A, CORO1B, CORO7, COTL1, COX17, COX4I1, COX5A, COX5B, COX6A1, COX6B1, COX6C, COX7A2, COX7A2L, COX7B, COX7C, COX8A, COXFA4, CPNE7, CR2, CREB1, CREM, CRIP1, CRTAM, CRTC3, CRY1, CSDE1, CSGALNACT1, CSNK1D, CSNK2B, CSRNP1, CST7, CSTB, CTLA4, CTNNB1, CTSB, CTSC, CTSD, CTSW, CUL3, CUTA, CUX1, CX3CR1, CXCR4, CXCR6, CYB5A, CYBA, CYC1, CYCS, CYFIP2, CYRIB, CYTH1, CYTIP, DAD1, DAZAP2, DBI, DCTN3, DCXR, DDIT4, DDT, DDX17, DDX21, DDX24, DDX39A, DDX39B, DDX3X, DDX5, DDX51, DDX52, DDX6, DEDD2, DEK, DENND4A, DGCR6L, DGUOK, DHFR, DHRS3, DHX36, DIAPH1, DIAPH2, DLL1, DMAC1, DNAJA1, DNAJA4, DNAJB1, DNAJB11, DNAJB6, DNAJB9, DNAJC1, DNAJC11, DNAJC9, DNMT1, DNPH1, DOCK10, DOCK8, DPP7, DPY30, DRAP1, DTYMK, DUSP1, DUSP11, DUSP12, DUSP14, DUSP16, DUSP2, DUSP21, DUSP22, DUSP23, DUSP4, DUSP5, DUT, DYNC1H1, DYNLL1, DYNLRB1, DYNLT1, EAPP, EBP, ECH1, ECHS1, EDF1, EEF1A1, EEF1B2, EEF1D, EEF1G, EEF2, EEIG1, EFHD2, EGR1, EIF1AX, EIF2S2, EIF3A, EIF3E, EIF3G, EIF3H, EIF3L, EIF4A1, EIF4A2, EIF4A3, EIF4B, EIF4G2, EIF4H, EIF5, EIF5A, EIPR1, ELAPOR1, ELF1, ELL2, ELMO1, ELOB, ELOC, ELOVL5, ELP5, EMB, EMD, EML4, EMP3, ENO1, ENY2, EPB41L2, EPC1, EPS15, EPSTI1, ERCC1, ERGIC1, ERH, ERN1, ESYT2, ETFB, ETS1, ETV6, EVA1C, EVI2A, EVI2B, EXOC4, EXOSC8, EXT1, EZH2, EZR, FAAH2, FABP5, FAF1, FAM107B, FAM177A1, FARS2, FAU, FBXO11, FBXO34, FCER1G, FCGR3A, FCMR, FDPS, FES, FGFBP2, FGFR1OP2, FHIT, FIBP, FILIP1L, FKBP11, FKBP1A, FKBP3, FKBP5, FKBP8, FLNA, FLT3LG, FMNL1, FNBP1, FNDC3B, FOS, FOSB, FOSL2, FOXN3, FOXO1, FOXP1, FOXP3, FTH1, FTL, FURIN, FUS, FUT8, FXYD5, FYB1, FYN, G3BP2, GABARAP, GABARAPL1, GABARAPL2, GADD45A, GADD45B, GADD45GIP1, GALNT11, GAPDH, GATA3, GBP2, GBP5, GCHFR, GGA2, GGCT, GIMAP7, GINS2, GK, GLB1, GLCCI1, GLIPR1, GLIPR2, GLRX, GLRX3, GLRX5, GLS, GMFG, GMPS, GNA13, GNAI2, GNAQ, GNAS, GNB1, GNG2, GNG4, GNG5, GNLY, GNPTAB, GOLGA8A, GPCPD1, GPR171, GPR183, GPR65, GPRIN3, GPX4, GRAMD1A, GRAMD1B, GRAMD2B, GRAP2, GRB2, GRK2, GRK5, GSN, GSPT1, GSTO1, GSTP1, GTF2B, GTF3A, GTF3C6, GUK1, GYPC, GZMA, GZMB, GZMH, GZMK, GZMM, H1-10, H2AX, H2AZ1, H2AZ2, H3-3A, H3-3B, H4C3, HAT1, HBP1, HCLS1, HCST, HDAC2, HDAC9, HDLBP, HECA, HECTD1, HELLS, HELZ, HERC1, HERPUD1, HERPUD2, HEXIM1, HHAT, HINT1, HINT2, HIP1, HIPK2, HIVEP1, HIVEP2, HLA-A, HLA-B, HLA-C, HLA-DPA1, HLA-DPB1, HLA-DRA, HLA-DRB1, HLA-E, HLA-F, HMGA1, HMGB1, HMGB2, HMGN1, HMGN2, HMGN3, HNRNPA1, HNRNPA2B1, HNRNPA3, HNRNPAB, HNRNPC, HNRNPD, HNRNPDL, HNRNPF, HNRNPH1, HNRNPK, HNRNPL, HNRNPLL, HNRNPR, HNRNPU, HNRNPUL1, HOOK3, HOPX, HPRT1, HSBP1, HSD17B10, HSP90AA1, HSP90AB1, HSP90B1, HSPA1A, HSPA1B, HSPA5, HSPA6, HSPA8, HSPA9, HSPB1, HSPD1, HSPE1, HSPH1, HUWE1, ICA1, ICAM1, ICAM3, ICOS, ID2, ID3, IDH2, IDS, IER2, IER3IP1, IER5, IFI16, IFI27L2, IFI6, IFITM1, IFITM2, IFNGR1, IFRD1, IFT25, IGFBP2, IKZF1, IKZF2, IKZF3, IL10RA, IL12RB2, IL18R1, IL1R1, IL23R, IL2RA, IL2RB, IL2RG, IL32, IL4I1, IL4R, IL6ST, IL7R, ILF2, IMPDH2, INPP4A, INPP4B, INPP5D, INTS6, IQGAP1, IQGAP2, IRAK3, IRF1, IRF2BP2, IRF7, ISCA1, ISCU, ISG15, ISG20, ITFG1, ITGA2B, ITGA4, ITGAE, ITGAL, ITGB1, ITGB1BP1, ITGB2, ITGB3BP, ITK, ITM2A, ITM2B, ITM2C, ITPKB, ITPR1, ITPR2, ITPRIP, IVNS1ABP, JAK1, JAML, JARID2, JMJD1C, JMY, JOSD1, JPT1, JUN, JUNB, JUND, KAT6B, KCNQ5, KDM2A, KDM4C, KDM6B, KIF22, KIF5B, KIT, KLF11, KLF12, KLF2, KLF3, KLF6, KLHL5, KLRB1, KLRC1, KLRC3, KLRD1, KLRF1, KLRK1, KMT2A, KMT2C, KMT2E, KPNB1, KRT81, KRT86, LAGE3, LAIR2, LAMP1, LAMTOR2, LAMTOR4, LAPTM4A, LAPTM5, LAT, LAT2, LBH, LCK, LCP1, LDHA, LDHB, LDLRAD4, LEF1, LEPROTL1, LGALS1, LIMS1, LITAF, LMNA, LMNB1, LPIN2, LPP, LPXN, LRBA, LRCH1, LRPAP1, LRRFIP1, LSM2, LSM3, LSM4, LSM5, LSM6, LSM7, LSM8, LSP1, LST1, LTB, LTC4S, LUC7L3, LY6E, LYAR, LYN, LYPD3, LYRM4, LYST, MACF1, MACROH2A1, MAD2L1, MAD2L2, MAF, MAF1, MAFF, MAGEH1, MAL, MAL2, MALT1, MAML2, MAML3, MAN1A1, MAP1LC3B, MAP1LC3B2, MAP2K1, MAP2K2, MAP3K5, MAP3K8, MAPK1, MAPK11, MAPK1IP1L, MAPRE2, MAT2A, MATK, MAZ, MBNL1, MBP, MCL1, MCM3, MCM5, MCM6, MCM7, MCRIP1, MCTP2, MCUB, MDFIC, MDH1, MDH2, MEA1, MEAF6, METRNL, METTL26, METTL9, MGAT4A, MGAT5, MICOS10, MIF, MIS18BP1, MKI67, MKNK2, MLLT3, MLLT6, MOB1A, MOB4, MORF4L1, MORF4L2, MPC2, MPG, MPP7, MPZL3, MRFAP1, MRPL11, MRPL12, MRPL14, MRPL18, MRPL20, MRPL37, MRPL51, MRPL52, MRPL54, MRPL55, MRPL57, MRPS12, MRPS15, MRPS16, MRPS21, MRPS24, MRPS26, MRPS34, MRPS6, MSI2, MSN, MT1X, MT2A, MTCH2, MTHFS, MTPN, MVB12B, MYADM, MYDGF, MYH9, MYL12A, MYL12B, MYL6, MYO1F, MZT1, MZT2A, MZT2B, N4BP1, NAA10, NAA38, NAA50, NACA, NACA2, NAMPT, NAP1L1, NAP1L4, NARF, NASP, NCALD, NCAM1, NCK2, NCOA1, NCOA2, NCOA3, NCOA7, NCOR2, NCR3, NDFIP1, NDUFA1, NDUFA11, NDUFA12, NDUFA13, NDUFA2, NDUFA3, NDUFA6, NDUFA7, NDUFAB1, NDUFAF8, NDUFB1, NDUFB10, NDUFB11, NDUFB2, NDUFB3, NDUFB4, NDUFB6, NDUFB7, NDUFB8, NDUFB9, NDUFC2, NDUFS3, NDUFS6, NDUFS7, NDUFS8, NDUFV1, NDUFV2, NEDD8, NEK1, NEK7, NELL2, NENF, NFAT5, NFATC1, NFATC2, NFE2L2, NFE2L3, NFKB1, NFKB2, NFKBIA, NFKBID, NFKBIZ, NFU1, NGFR, NHP2, NIBAN1, NINJ1, NKG7, NME1, NME2, NME3, NOL7, NOP10, NOP53, NOP58, NOSIP, NPM1, NR3C1, NR4A1, NR4A2, NR4A3, NRIP1, NSD2, NSD3, NSMCE1, NT5C3A, NTRK2, NUCB2, NUCKS1, NUCLEOLIN, NUDC, NUDCD2, NUDT1, NUDT21, NUFIP2, NUP210, NUP98, NUSAP1, NUTF2, NXT1, OAZ1, OCIAD2, ODC1, ODF2L, OGA, OLA1, OOEP, OPTN, ORAI1, ORAI2, OSBPL8, OSTC, OSTF1, OTUD5, OXNAD1, P2RY10, P2RY8, P4HB, PA2G4, PABPC1, PAFAH1B3, PAG1, PAICS, PAIP2, PAK1, PAK2, PAM, PAPOLA, PARK7, PARP8, PAXX, PBX4, PBXIP1, PCBP1, PCDH9, PCED1B, PCLAF, PCM1, PCMTD1, PCNA, PCNX1, PCNX4, PDAP1, PDCD4, PDCD5, PDE3B, PDE4A, PDE4B, PDE4D, PDE7A, PDE8A, PDIA3, PDIA6, PDZD2, PEBP1, PELI1, PER1, PET100, PFDN2, PFDN5, PFKFB3, PFN1, PGAM1, PGK1, PGLS, PHACTR2, PHB1, PHB2, PHF1, PHF19, PHF20, PHLDA1, PHLDB3, PHPT1, PHTF1, PHTF2, PHYKPL, PICALM, PIK3R1, PIM1, PIM2, PIM3, PIN1, PIP4K2A, PITPNB, PITPNC1, PJA2, PKM, PLAAT4, PLAC8, PLCB1, PLCG2, PLEK, PLEKHA2, PLEKHO1, PLIN2, PLK3, PLP2, PLPP1, PLSCR1, PMAIP1, PMVK, PNISR, PNKD, PNN, PNRC1, POLD2, POLD4, POLR2A, POLR2E, POLR2I, POLR2J, POLR2K, POLR2L, POMP, PPA1, PPDPF, PPIA, PPIB, PPIH, PPM1G, PPP1CA, PPP1CB, PPP1CC, PPP1R10, PPP1R12A, PPP1R14B, PPP1R15A, PPP1R16B, PPP1R18, PPP1R2, PPP1R9A, PPP2CA, PPP2R5C, PPP3CA, PPP6R3, PRDM1, PRDM11, PRDM2, PRDX1, PRDX2, PRDX3, PRDX5, PRDX6, PRELID1, PREX1, PRF1, PRIM2, PRKAR1A, PRKCA, PRKCB, PRKCE, PRKCH, PRKCQ, PRKDC, PRKX, PRMT1, PRMT2, PRMT9, PRNP, PRP4K, PRPF38B, PRPF6, PRR13, PRR5, PRRC2C, PSAP, PSIP1, PSMA1, PSMA2, PSMA4, PSMA5, PSMA6, PSMA7, PSMB1, PSMB2, PSMB3, PSMB6, PSMB7, PSMB8, PSMB9, PSMC3, PSMC5, PSMD14, PSMD8, PSME1, PSME2, PSMG2, PTBP1, PTGER4, PTGES3, PTMA, PTP4A2, PTPN1, PTPN11, PTPN22, PTPN4, PTPN7, PTPRC, PTPRJ, PTTG1, PXMP2, PYHIN1, QKI, RAB10, RAB11A, RAB11FIP1, RAB27A, RAB2A, RAB5IF, RAB8B, RABGAP1L, RABGEF1, RAC1, RAC2, RACK1, RAD23A, RAD51B, RALA, RALBP1, RALGAPA1, RALY, RAN, RANBP1, RANBP2, RANBP9, RAP1A, RAP1B, RAP1GDS1, RAPGEF6, RASA1, RASA2, RASA3, RASGRP1, RASGRP2, RASSF1, RASSF5, RBBP4, RBBP6, RBBP7, RBFOX2, RBM17, RBM38, RBM39, RBMS1, RBMS3, RBPJ, RBX1, RC3H1, RCAN3, REEP5, REL, RELB, RERE, RESF1, RETREG1, REV3L, RFTN1, RGCC, RGS1, RGS10, RGS11, RGS16, RGS2, RGS21, RGS22, RHBDF2, RHEB, RHOA, RHOC, RHOG, RHOH, RILPL2, RIN3, RIPOR2, RNASEH2B, RNASEH2C, RNASEK, RNASET2, RNF115, RNF125, RNF145, RNF168, RNF19A, RNF213, ROMO1, RORA, RPA3, RPL10, RPL10A, RPL11, RPL12, RPL13, RPL13A, RPL14, RPL15, RPL17, RPL18, RPL18A, RPL19, RPL21, RPL22, RPL22L1, RPL23, RPL23A, RPL24, RPL26, RPL27, RPL27A, RPL28, RPL29, RPL3, RPL30, RPL31, RPL32, RPL34, RPL35, RPL35A, RPL36, RPL36A, RPL36AL, RPL37, RPL37A, RPL38, RPL39, RPL4, RPL41, RPL5, RPL6, RPL7, RPL7A, RPL8, RPL9, RPLP0, RPLP1, RPLP2, RPS10, RPS12, RPS13, RPS14, RPS15, RPS15A, RPS16, RPS17, RPS18, RPS19, RPS2, RPS20, RPS21, RPS23, RPS24, RPS25, RPS26, RPS27, RPS27A, RPS27L, RPS28, RPS29, RPS3, RPS3A, RPS4X, RPS4Y1, RPS5, RPS6, RPS6KA3, RPS7, RPS8, RPS9, RPSA, RPSA2, RRM1, RRM2, RTKN2, RTN4, RTRAF, RUNX1, RUNX2, RUNX3, RYBP, S100A10, S100A11, S100A4, S100A6, S1PR5, SAE1, SAMD3, SAMHD1, SAMSN1, SARAF, SARNP, SAT1, SC5D, SCAF11, SCAND1, SCLT1, SCML1, SCN1B, SCX, SDF2L1, SEC11A, SEC11C, SEC14L1, SEC61B, SEC61G, SELENOH, SELENOK, SELENOS, SELL, SELPLG, SEM1, SEMA4D, SEPTIN11, SEPTIN2, SEPTIN7, SERBP1, SERF2, SERINC1, SERINC5, SERP1, SERPINB1, SERPINB9, SERTAD1, SESN1, SESN3, SET, SF1, SF3B1, SF3B5, SF3B6, SFMBT2, SFPQ, SGMS1, SGMS2, SH2D1A, SH2D1B, SH2D2A, SH3BGRL, SH3BGRL3, SH3KBP1, SIAH2, SIK2, SIK3, SIPA1L1, SIT1, SIVA1, SKA2, SKAP1, SKI, SKIC2, SKIL, SKP1, SLA, SLA2, SLBP, SLC16A3, SLC25A3, SLC25A39, SLC25A5, SLC25A6, SLC27A4, SLC2A3, SLC35F1, SLC38A1, SLC38A11, SLC38A12, SLC38A2, SLC4A10, SLC7A5, SLFN5, SLIRP, SLTM, SMAD3, SMAD7, SMAP1, SMAP2, SMARCA2, SMARCA5, SMARCB1, SMC1A, SMC2, SMC3, SMC4, SMC5, SMCHD1, SMS, SMURF1, SMYD3, SNF8, SNRNP25, SNRNP40, SNRNP70, SNRPA, SNRPA1, SNRPB, SNRPC, SNRPD1, SNRPD2, SNRPD3, SNRPE, SNRPF, SNRPG, SNRPN, SNX6, SNX9, SOCS1, SOCS3, SOD1, SOD2, SON, SORCS1, SORL1, SOS1, SOX4, SP140, SPAG1, SPATS2L, SPCS1, SPCS2, SPIDR, SPINK2, SPN, SPOCK2, SPON2, SPRY1, SPTAN1, SQSTM1, SRGN, SRI, SRM, SRP14, SRP9, SRRM2, SRRT, SRSF10, SRSF11, SRSF2, SRSF3, SRSF5, SRSF7, SRSF9, SSBP1, SSBP2, SSH1, SSH2, SSNA1, SSR3, SSR4, SSRP1, ST3GAL1, ST6GALNAC3, STAG1, STAM, STARD7, STAT1, STAT3, STAT4, STAT5B, STEAP1B, STING1, STK10, STK17A, STK17B, STK24, STK4, STMN1, STMN2, STN1, STOML2, STT3B, STX8, SUB1, SUCLG1, SUMO1, SUMO2, SUN2, SURF4, SUSD6, SVIL, SVIP, SYAP1, SYNE1, SYNE2, SYNJ2, SYNRG, SYTL3, TAB2, TACC3, TAF15, TAF7, TAGAP, TAGLN2, TALDO1, TANK, TAOK3, TAP1, TAX1BP1, TBC1D4, TBC1D5, TBCA, TBCB, TBL1X, TBL1XR1, TC2N, TCF12, TCF25, TCF7, TCIRG1, TCP1, TENT4B, TENT5C, TERF2IP, TEX14, TEX30, TFDP1, TFDP2, TFRC, TGFB1, TGFBR2, TGFBR3, THEMIS, TIAM1, TIGIT, TIMM10, TIMM13, TIMM8B, TIMP1, TIPARP, TK1, TKT, TLE1, TLK1, TLN1, TLR1, TM9SF3, TMA7, TMBIM4, TMBIM6, TMED9, TMEM106C, TMEM123, TMEM14B, TMEM14C, TMEM156, TMEM160, TMEM167A, TMEM184C, TMEM243, TMEM258, TMEM50A, TMEM59, TMIGD2, TMPO, TMSB10, TMSB4X, TMUB1, TMX4, TNFAIP3, TNFAIP8, TNFRSF18, TNFRSF1B, TNFRSF25, TNFRSF4, TNFRSF9, TNFSF10, TNFSF13B, TNFSF14, TNFSF8, TNIK, TNIP1, TNKS, TNKS2, TNRC6B, TOB1, TOMM5, TOMM7, TOP1, TOP2A, TOX, TOX2, TP53I13, TPGS2, TPI1, TPM3, TPM4, TPRKB, TPT1, TRA2B, TRAF1, TRAF3, TRAF3IP3, TRAPPC1, TRAPPC5, TRAT1, TRIM22, TSC22D2, TSC22D3, TSPAN5, TSPO, TSPYL2, TSTD1, TTC39C, TTC7A, TTN, TUBA1B, TUBA1C, TUBA4A, TUBB, TUBB4B, TUFM, TXK, TXN, TXN2, TXNDC17, TXNIP, TXNRD1, TYMP, TYMS, TYROBP, UBA2, UBA52, UBAC2, UBASH3B, UBB, UBC, UBE2B, UBE2C, UBE2D2, UBE2I, UBE2J1, UBE2K, UBE2M, UBE2N, UBE2S, UBE2T, UBL5, UCP2, UGP2, UNC5C, UQCC2, UQCR10, UQCR11, UQCRC1, UQCRH, UQCRQ, USP1, USP15, USP3, USP31, USP36, USP47, UST, UTRN, UXT, VAMP8, VAV3, VBP1, VDAC1, VDAC3, VIM, VMP1, VOPP1, VPS13B, VPS13C, VPS28, VPS29, VPS37B, WAC, WAS, WASF2, WDFY2, WDR1, WDR11, WDR74, WDR83OS, WIPF1, WNK1, WSB1, WWOX, XBP1, XCL1, XCL2, XRCC5, XYLT1, YBX1, YBX3, YEATS4, YES1, YPEL3, YPEL5, YTHDC1, YTHDF3, YWHAB, YWHAH, YWHAQ, YWHAZ, YY1, ZBTB1, ZBTB16, ZBTB20, ZBTB7A, ZC3H12A, ZC3H12D, ZC3H7A, ZC3HAV1, ZCCHC2, ZDHHC12, ZEB1, ZEB2, ZFAND2A, ZFAND3, ZFAND5, ZFHX3, ZFP36, ZFP36L1, ZFP36L2, ZFY, ZHX2, ZMYM2, ZNF10, ZNF101, ZNF141, ZNF292, ZNF331, ZNF428, ZNF609, ZNF706, ZNF831, ZNRF2, ZSWIM6, ZWINT
Column: ADVS-12-2413493-s006.xlsx-Tsubtype_FindAllMarkers-Gene

Paper: PMC12165089 (part 3 of 3)
